Paper: PMC6806364
Source: Rummagene, which extracts columns of genes from supplementary tables. Genes are given as human symbols even where the study used another organism, and not in the table's order.

Column: omi.2019.0122.nxml--Gene
Caption: normalization during qPCR based on findings by Ceelen et al. (2011) in HepaRG cells. **Table 1**  Quantitative Polymerase Chain Reaction Amplification Conditions Used for Messenger RNA Expression ProfilingCYP1A2CYP2B6CYP3A4CYP3A5UGT1A1UGT2B7SULT1A1NR1I2NR1I3TBPHMBSSDHA
Genes (12): SULT1A1 SDHA CYP1A2 CYP3A5 UGT2B7 NR1I3 TBP CYP3A4 CYP2B6 NR1I2 UGT1A1 HMBS
